Paper: PMC8872466
Gene lists read by software from the paper's tables and supplementary files (Rummagene). Names were converted to human gene symbols, whatever the organism studied; row order is not kept.

Column: genes-13-00365.nxml--Gene
Caption: 19 genes were over 0 and the risk scores for patients were also calculated (**Table 1**)  LASSO Cox regression selected genes and coefficientsACCN3IGF2BP3PTGER2CBLN2CD38
Genes (5): SOWAHA, HOXC4, HOXC6, TNNT1, FOXD1

Column: genes-13-00365.nxml--Gene_1
Caption: 19 genes were over 0 and the risk scores for patients were also calculated (**Table 1**)  LASSO Cox regression selected genes and coefficientsACCN3IGF2BP3PTGER2CBLN2CD38
Genes (5): APOLD1, TLE6, ISLR2, APC2, CATSPERB

Column: genes-13-00365.nxml--Gene_2
Caption: 19 genes were over 0 and the risk scores for patients were also calculated (**Table 1**)  LASSO Cox regression selected genes and coefficientsACCN3IGF2BP3PTGER2CBLN2CD38
Genes (5): ASIC3, PTGER2, IGF2BP3, CD38, CBLN2
